Paper: PMC4468335
Source: Rummagene, which extracts columns of genes from supplementary tables. Genes are given as human symbols even where the study used another organism, and not in the table's order.

Column: oncoscience-02-0487-s002.xlsx-Supplementary_table_S1-Unnamed_4
Caption: in Table 1 and a list of the proteins identified can be found in **Supplementary Table S1**
Genes (645): TPM3, STAT3, OTUB1, CHTOP, INTS3, PRPF6, IRF2BP1, MED1, FOXO1, PSMD13, CLPP, CSE1L, LGALS3, SF3B6, NAT10, PLS3, LDHB, RPS26, AKR1B1, SRSF9, RPL4, RPL37A, PA2G4, XRN2, ACTB, CLIC3, CTBP1, PAPSS2, IARS1, PSMA6, SNRPC, TUBB6, LAP3, USP14, SMS, ADNP, WDR18, TPR, PPP2R1A, ANXA2, PSMB2, RUVBL1, ZNF217, RPS2, FKBP5, TCP1, NCOR1, KRT19, PSMD1, SERBP1, ANXA3, ATIC, PRMT1, USO1, RNH1, TUBB, RPS9, NME1, PSME3, ARF3, EIF1AY, GTF2I, USP9X, POF1B, DDB1, EEF1A1, EIF2S2, HSPA1L, DDX54, ARPC2, VIM, PSMG1, PSMC1, SRP14, RBM33, RPL22, SRSF3, SET, UBA1, SRRT, ABHD10, DNAJC9, H3C1, TXNDC17, PKM, H3-3A, VAT1, PLA2G4A, COPS3, CDK1, CAD, ARHGDIA, RBM14, MYH9, GSPT2, HINT1, CCT4, NCOR2, TTN, LGALS7, PGD, RACK1, SARS2, WDHD1, MED15, RPS4X, TLE3, BAG3, NXF1, TUBA3C, S100A7, NAP1L4, SNX6, MAD1L1, RHOA, RPS3A, HNRNPM, RPL8, RPL7A, MYBBP1A, PSMC6, HNRNPR, SEC61B, PHGDH, EXOSC10, FBH1, COPS5, DNAJA2, SERPINB4, CS, IPO5, XPO5, TOP2B, EIF4A2, EML2, RPS17, ESD, VCP, NR2F2, MCM6, CACYBP, XPO7, LUC7L2, ACO1, ZFP42, RRP12, ATP6V1A, WDR5, GRPEL1, RRP1B, PPP1CB, SIAH1, PRPF4, ELAC2, TAF15, GREB1, SEPTIN7, SOD1, GDI1, ENO1, DPF2, THAP11, KPNB1, GIPC1, SARNP, RPL18A, PPP2R1B, DHX30, TTLL5, MCM3, PELP1, FUBP1, AARS1, EPRS1, HSPA9, RPL12, FKBP4, RPL36A, CBX5, RPL10, HDLBP, SF3B4, RPS23, IMPDH2, ZMYM2, DDX17, S100A9, VPS35, FBRS, TXNRD1, PQBP1, HSPD1, SMC3, MYO1B, RPL21, TLE1, RDX, MED27, RPS14, RPL7, SDHA, FLAD1, ACTR2, GRHL2, TUBA1A, DDX5, ABCB9, LHX8, RBMX, PDXK, FARSA, ANP32B, MCM4, PRDX6, ATP5F1B, RAB7A, NUDT21, GNL3, HNRNPA3, GCLC, THOP1, EIF4E, SEPTIN11, EIF3M, ACTR3, NACC1, MCM5, PDIA4, VPS13D, PLAA, NPEPPS, TMPO, YWHAB, EIF5A, KRT13, ADAR, RALY, RPL18, UBC, CNOT12, COPB2, SNRPE, RPL29, RPL36AL, DDX3X, UBA52, TTLL12, NOP56, ALYREF, HNRNPF, PSMA4, TF, ACTG1, THEM6, DCTN1, SRSF5, PRDX3, GOT1, DNAJA1, PPA1, ACTN2, PAICS, PLEC, NSF, ASNS, CSDE1, RPS6, CAPRIN1, KRT77, GSE1, MED13, CLIC1, YARS1, CCAR2, C1QBP, PSMD5, RPL17, CAP1, CCT3, KPNA4, WARS1, DARS1, EWSR1, NUCLEOLIN, ELOC, HBB, NLN, IDH1, HAT1, RBM25, COPG2, EEF2, HSP90AB1, PSAT1, ANP32A, MOCS3, ALDOC, RPS11, CDK8, MCM7, KYNU, PSMC4, ME1, FUS, STAT1, RBBP7, ATAD3A, TRIM28, VARS1, NCOA1, LMNA, SART3, MCTS1, S100A6, PSMC5, RSL1D1, RAVER1, EZR, NOSIP, TRPS1, MAT2A, SFN, RPN1, RPS18, PCNA, RPN2, ALDOA, UCHL5, ACTN1, PSMB3, PSMA7, HNRNPD, H2AC20, RUVBL2, KDM1A, ACTN3, HACD3, ACACA, MRPL15, SERPINB6, PRKDC, TOP1, PTBP1, GRWD1, RPL19, GSS, CAND1, PPP2CB, LDHA, TLE5, CCT6A, HSPA8, TXN, ZMYND8, CCT5, HSPA2, RPLP1, MYL6, ILF3, NAMPT, PSMD14, HYOU1, RBM4, ACTR1A, PRMT5, SNRPA, STIP1, HNRNPUL2, SYNCRIP, NUDT16, NCOA6, TNPO1, CARM1, PSMD9, RPL6, RBBP4, SEPTIN8, FUBP3, CDC42, XPOT, RPS8, TUBA1C, PIN1, KRT8, PPM1G, RPL13A, AHDC1, RPL27A, COPB1, MED26, DPP9, ANXA1, GFAP, SMC1A, ESRP1, KLF4, RCOR1, EIF4A3, TOP2A, SRSF2, NANS, HNRNPA1, MYL6B, HSPBP1, PGAM5, PTPA, MSI2, CDC37, GAPDH, FOXA1, PPP2R5D, RPL9, DDX46, CCNC, IRF2BP2, STUB1, NFS1, XPO1, NCBP1, CPS1, FASN, PSMB1, TFRC, RARG, PSMB6, DDX27, PSMC2, E2F1, PSMA2, NT5C2, EP300, PSMB7, PDIA3, NONO, ZNF512B, CAPN1, DKC1, MAT2B, ENO2, CRABP1, RPS27A, MDH1, HMGN2, SLC4A2, AIPL1, H4C1, HDGF, TRIM24, CUL4A, THRAP3, PHB2, HDAC2, HNRNPUL1, CTH, HNRNPH2, PARN, FLNA, COPS4, HSP90AA1, TPM1, LUC7L3, PGM3, GREB1L, RXRA, KRT18, SRSF1, HSPA5, S100A8, UBTF, SNRNP200, TARDBP, KRT10, UBR4, TCERG1, RPL24, VPS26A, P4HB, DHX15, PRDX4, UBE4B, GDI2, NCCRP1, PSMC3, HSP90B1, SACK1H, RBM39, ABCF1, STRAP, CIRBP, IPO7, RPS16, LRPPRC, C1orf35, SMU1, COPG1, MKI67, PSMD2, IPO9, RBM8A, CREBBP, COPA, TUBA4A, NNT, MIF, MAPKAPK2, PSMD11, EIF4A1, TECR, NT5DC1, GTPBP4, U2AF2, HRNR, MCM2, PFKP, AHCY, EMD, DLD, IPO11, IQGAP1, PSMD7, RPS3, DDX3Y, RHOC, RTCB, SLC25A5, DDX18, NUMA1, AIP, TXNL1, MYO1C, DDX21, MTHFD1, RPL3, NPM1, KARS1, HNRNPK, COPE, TRMT112, PSMA5, ACTL6A, GATA3, ASH2L, DHRS4, MIDEAS, HSPA6, SMARCC1, CDK6, UGGT1, SF3B3, SLC1A5, DAZAP1, GTPBP6, EEF1G, H2AX, IPO4, PSPC1, HDAC1, HSPH1, KHDRBS1, PSMA1, PAFAH1B2, RCBTB2, EPPK1, PSMA3, RPL13, TPM4, HMGB1, NCOA3, RPL14, DLAT, TRIM16, MED12, RECQL, SRSF7, MTA2, TRIP12, TOPBP1, EEF1B2, NAP1L1, SND1, CLTC, ILF2, U2SURP, GANAB, RPLP0, SF1, SUMO1, ACLY, USP7, ANXA6, CTBP2, PSMB4, PGLS, GSPT1, LARS1, CLTCL1, UQCRFS1, SHMT2, RPL15, HBA1, SNRPD3, PSMD3, SFPQ, HSPB1, HSPA4L, AHSA1, JUP, COPS2, PABPC1, HRG, NRIP1, XRCC6, ERO1A, PSMD12, ACTC1, TPM2, FTSJ3, BCLAF1, SORD, PSMB5, GNPDA1, RANGAP1, PDIA6, ACTN4, SF3B2, SMARCE1, SRSF6, SRRM1, PPP1CA, DHX9, TADA3, BASP1, NCOA2, SF3B1, GSN, RPS27, AKAP8, RPL28, UAP1, PRMT6, RPL5, POLDIP2, CHD4, CPSF7, PSMD6
